Paper: PMC9528698 (part 45 of 51)
Source: Rummagene, which extracts columns of genes from supplementary tables. Genes are given as human symbols even where the study used another organism, and not in the table's order.

Column: NIHMS1835045-supplement-Supp_table_20_4.xlsx-TTN_control-Gene
Genes (1135): AACS, ABAT, ABCA3, ABCC5, ABCG2, ABI3BP, ABLIM1, ABLIM3, ABO, ACADSB, ACOT13, ACSF2, ADAM32, ADAMTS3, ADAMTS6, ADCY2, ADD3, ADGRD1, ADRA1B, ADSS2, AFAP1L2, AFF1, AFF3, AGAP1, AGAP3, AGMO, AGO2, AGPAT3, AGPAT4, AGPS, AIDA, AJAP1, AK5, AKAP11, AKAP13, AKT3, ALDH1L2, ALDH5A1, ALDH6A1, ALDH7A1, AMOTL1, ANK3, ANKAR, ANKFY1, ANKRA2, ANKRD10, ANKRD16, ANKRD28, ANKRD29, ANKRD36C, ANKRD6, ANKS1A, ANO1, ANO2, ANO4, ANOS1, ANTXR2, ANXA3, ANXA4, ANXA5, AOPEP, AP4B1, APAF1, APBB2, APOLD1, APPL2, ARGLU1, ARHGAP10, ARHGAP18, ARHGAP21, ARHGAP22, ARHGAP24, ARHGAP26, ARHGAP33, ARHGAP42, ARHGEF26, ARHGEF28, ARHGEF6, ARHGEF7, ARID1B, ARL15, ARNT2, ARRDC4, ASAP1, ASAP2, ASCC3, ATF7IP, ATG10, ATG2B, ATL1, ATOSA, ATP10A, ATP10D, ATP6V1E2, ATP9A, ATXN1, ATXN7, ATXN7L1, AUH, AUTS2, AXIN1, B3GALNT2, B3GLCT, BABAM2, BACH2, BAIAP2, BAIAP2L2, BBS2, BCL2L11, BCL7A, BDH2, BEND7, BICC1, BICD1, BICRAL, BMP2K, BMP4, BMP6, BNIP3L, BOC, BPHL, BPTF, BRI3BP, BTBD8, BTN3A1, BTRC, C11orf65, C18orf54, C1QTNF7, C2CD5, C2orf92, C5, CADM1, CALCOCO1, CARMIL1, CARNMT1, CARS2, CASK, CASP6, CASTOR2, CAT, CATSPER2, CATSPERG, CATSPERT, CCDC102B, CCDC142, CCDC170, CCDC171, CCDC180, CCDC191, CCDC28A, CCDC68, CCDC7, CCDC92, CCDC93, CCN2, CCND3, CCNG2, CCSAP, CD109, CD160, CD44, CD99, CDC14A, CDC14B, CDC42BPA, CDH11, CDH2, CDHR3, CDK15, CDK19, CDK6, CDKL1, CDYL2, CELF2, CENPC, CENPE, CEP112, CEP128, CEP192, CEP290, CEP350, CEP95, CEP97, CERS6, CFAP44, CFAP70, CFH, CHAD, CHN1, CHST10, CHST7, CILK1, CKAP5, CLASP1, CLCN4, CLHC1, CLMN, CLYBL, CMKLR2, CMYA5, CNBD1, CNIH3, CNKSR2, CNKSR3, CNOT6L, CNTN4, CNTRL, COBLL1, COL14A1, COL16A1, COL21A1, COL4A1, COL4A2, COL4A3, COL4A4, COL6A6, COL8A1, COLEC12, COLGALT2, CORIN, CP, CPEB1, CPEB2, CPEB3, CPED1, CPXM2, CRACD, CRADD, CREB3L4, CREBRF, CRELD1, CRIM1, CRISPLD1, CRPPA, CRYBG3, CSAD, CSGALNACT2, CSRNP3, CTBP2, CTDSPL, CTIF, CTNNBL1, CTPS2, CTTNBP2, CUL4B, CXCL13, CYFIP1, CYP19A1, CYP1B1, CYP27A1, CYP39A1, CYS1, DAPK1, DCBLD2, DCDC2C, DDAH1, DDX11, DDX17, DDX60, DEMA1, DENND1A, DENND4C, DENND5B, DERA, DGKE, DGKH, DHX40, DIDO1, DIP2C, DIPK1C, DIXDC1, DLD, DMGDH, DMTF1, DNA2, DNAAF5, DNAAF9, DNAI3, DNAI4, DOCK1, DOCK11, DOCK5, DOCK9, DOK5, DOK6, DPYD, DPYSL3, DRC8, DST, DTX4, DUOXA1, DUSP11, DYNC2LI1, DYRK2, DZANK1, DZIP1, ECHDC2, ECM2, EDEM2, EDIL3, EDNRA, EEF1A2, EEF2K, EEIG2, EFCAB6, EFHD1, EFR3A, EGFR, EIF4E3, ELAPOR2, ELF1, ELP1, ELP2, ENOX1, ENOX2, ENPP1, ENTPD5, ENTREP1, EPC2, EPCIP, EPDR1, EPHA3, ERCC6, ERGIC1, ERRFI1, ESR1, ESYT2, ETV5, EVA1C, EVC, EVI5, EVL, EXOC6, EXT1, EZH1, FAIM, FAM111A, FAM117B, FAM13A, FAM174B, FAM78B, FAM81A, FAP, FARP1, FARS2, FAT4, FAXDC2, FBF1, FBXL13, FBXL20, FBXO31, FBXO32, FBXO33, FBXO38, FBXO42, FCHO2, FCHSD2, FEM1C, FGD4, FGD5, FGF1, FGF14, FGFR1OP2, FHIT, FIG4, FIGN, FLRT2, FMNL2, FNDC5, FNIP2, FOLH1, FOSB, FOXN3, FOXO3, FOXP1, FREM1, FRRS1, FRY, FRZB, FSD1L, GAB1, GABRB3, GALC, GALNT7, GAREM1, GATA6, GATAD1, GBA1, GCNA, GDPD5, GEMIN8, GET1, GFRAL, GHR, GIPC2, GLI3, GLIPR1L2, GLIS1, GLIS3, GLS, GLT8D2, GLYATL2, GNA11, GNAI1, GNB5, GNRH1, GOLGB1, GOLIM4, GPCPD1, GPI, GPLD1, GPM6B, GPR137B, GPT2, GRAMD1C, GRB10, GREB1, GRIA1, GSDME, GTF2H5, GUCY1A2, HACE1, HAPLN1, HBB, HBP1, HDX, HEATR6, HEBP2, HECA, HEG1, HELB, HEMK1, HEMK2, HERC3, HERC5, HERC6, HERPUD2, HEY1, HINT3, HLF, HLTF, HMGCLL1, HP1BP3, HPS3, HS3ST1, HS3ST3A1, HS3ST3B1, HSPA4L, HTR4, ICA1L, IDS, IFT140, IGF1R, IGSF10, IKZF2, IL16, IL17RD, IL1RAPL1, IMPA1, INPP4A, INPP5A, INSR, INTS3, INTU, IPO11, IQGAP2, IQSEC3, IRAG2, IRAK3, IRF3, IRS1, IRS2, ITGA1, ITGA10, ITGB8, ITPR3, IVNS1ABP, JAK1, JAK2, JAM2, JARID2, JCAD, JHY, JMY, KALRN, KANK1, KANSL1, KAT2B, KAT6B, KATNAL1, KBTBD12, KCNAB1, KCND2, KCNMB4, KCNQ3, KCNT2, KCTD18, KCTD3, KCTD8, KCTD9, KDM1A, KDM3A, KDM4B, KDM7A, KIAA0586, KIAA1549L, KIF13A, KIF13B, KIF3C, KIF5C, KIRREL3, KITLG, KIZ, KL, KLC1, KLF12, KLF3, KLF7, KLHL24, KLHL29, KNTC1, L3MBTL3, LAMA3, LAMB1, LAS1L, LDAF1, LDB1, LDLRAD4, LENG8, LEPR, LGMN, LHFPL2, LHFPL6, LIAS, LIFR, LIN7A, LIPH, LMCD1, LMF1, LMLN, LMO7, LMX1A, LONRF2, LRCH1, LRIG3, LRMDA, LRP11, LRP12, LRRC17, LRRC37B, LRRC3B, LRRCC1, LRRK2, LTBP2, LURAP1L, LZTS3, MACF1, MADCAM1, MALRD1, MAMDC2, MAML3, MAP1B, MAP2, MAP3K3, MAP3K4, MAP3K5, MAP3K6, MAP4, MAP4K3, MAP6, MAPK8, MARCHF8, MARF1, MASP1, MB, MBNL3, MBOAT1, MBOAT2, MBTD1, MBTPS1, MCOLN3, MDFIC, MDGA1, MED13L, MED16, MEGF6, MEOX1, MEOX2, METTL25, METTL4, MFAP5, MFHAS1, MICAL2, MIOS, MIS18BP1, MLF1, MLLT3, MME, MOB3B, MRC1, MRPS31, MSH2, MTHFSD, MTMR12, MTMR14, MTR, MTSS1, MTURN, MTUS1, MXD4, MXI1, MYEF2, MYH10, MYO15B, MYO1D, MYO1E, MYO9A, N4BP2, N4BP2L1, NAALADL2, NAB1, NAE1, NAP1L1, NBEA, NBPF1, NBPF11, NBPF26, NBPF9, NCKAP5, NCKIPSD, NCOA2, NDC80, NDE1, NDUFAF6, NECTIN3, NEDD4, NEK11, NEK7, NELFA, NEO1, NFASC, NFATC2, NFYA, NHS, NHSL1, NIBAN1, NIN, NINJ2, NINL, NKAIN3, NLGN4X, NLRP1, NME5, NMNAT3, NMT2, NOSTRIN, NOX4, NPAS3, NPHP1, NPPA, NPPB, NRCAM, NREP, NRIP1, NRXN3, NTM, NUBPL, NWD1, OGA, OGFRL1, OGT, OMD, OSBPL6, OSBPL9, P2RY1, PABPC1L, PACSIN2, PALM2AKAP2, PAM, PAPLN, PAPPA, PAPSS1, PARD3B, PARP15, PARP4, PAWR, PC, PCMTD2, PCNX2, PCOLCE2, PCSK5, PCSK6, PDCD1LG2, PDCD4, PDE3A, PDE7B, PDGFA, PDGFC, PDGFD, PDLIM1, PDS5A, PDZD2, PDZRN4, PEAK1, PELI2, PER1, PGAP2, PGM2L1, PGPEP1, PHACTR1, PHC1, PHF21B, PHKA1, PHLPP1, PI16, PIGZ, PIK3C3, PIK3CA, PIK3CD, PIK3IP1, PIK3R1, PINK1, PIP4K2A, PITPNM2, PIWIL4, PKN2, PLA2G6, PLA2R1, PLAGL1, PLB1, PLCB4, PLCE1, PLEKHA1, PLEKHA2, PLEKHH2, PLSCR4, PLXDC2, PLXNA2, PNPLA7, POC1B, PODN, POFUT3, POGZ, POLA1, PPIL6, PPM1B, PPM1K, PPP1CB, PPP2R1B, PPP2R2B, PPP2R2D, PRDM8, PRELID2, PREX2, PRICKLE2, PRIMA1, PRIMPOL, PRKAB2, PRKAG3, PRKAR2B, PRKCE, PRKCH, PRKD3, PRKX, PRMT7, PROCR, PROSER2, PRPS1, PRR16, PRTG, PSTK, PTBP2, PTCD2, PTCH1, PTGR3, PTK2B, PTPDC1, PTPN13, PTPN21, PTPN3, PTPN4, PTPN9, PTPRF, PTPRG, PTPRM, PTPRT, PUS10, PXDNL, QPCT, QTGAL, RAB11FIP2, RAB11FIP3, RAB31, RAB40B, RAB4A, RAB8B, RABEP1, RABL2B, RAD51B, RAD52, RADIL, RAI2, RALBP1, RALGPS2, RANBP17, RAPGEF2, RAPGEF5, RARB, RASA2, RASAL2, RASL11B, RB1CC1, RBAK-RBAKDN, RBM43, RBPMS, REN, REPS1, REPS2, RERE, RETREG3, RFTN2, RFX3, RGCC, RGL1, RGS11, RGS7BP, RHEBL1, RHOBTB1, RHOBTB3, RIMKLB, RIMS1, RMDN2, RMND5A, RND3, RNF115, RNF125, RNF130, RNF144A, RNF150, RNF217, ROR1, RORA, RPA2, RPGR, RPH3AL, RPS6KA2, RPS6KA5, RPS6KA6, RSPH3, RSRP1, RTTN, RUFY3, RUNX2, RYR3, SAMD5, SAMD9L, SAP25, SCN7A, SCP2, SCUBE2, SDCBP, SDK1, SEMA3C, SENP7, SEPTIN11, SERGEF, SERP2, SERTAD2, SESN1, SESN3, SETD3, SETDB2, SEZ6L, SFRP4, SFXN4, SGIP1, SGK3, SH3BGRL, SH3BP4, SH3RF3, SHISA6, SHOC1, SHROOM1, SHROOM3, SHROOM4, SIN3B, SIRT5, SLC10A6, SLC12A6, SLC15A2, SLC1A7, SLC22A15, SLC25A15, SLC25A40, SLC25A45, SLC35D2, SLC35E3, SLC35G2, SLC36A1, SLC38A6, SLC39A10, SLC41A2, SLC43A1, SLC44A1, SLC44A5, SLC45A1, SLC46A3, SLC49A4, SLC4A8, SLC9B1, SLFN13, SLK, SLX4IP, SMAD7, SMAD9, SMARCAL1, SMARCC1, SMYD3, SNCAIP, SNX24, SNX30, SNX7, SOCS2, SORBS1, SORCS1, SORT1, SOS2, SOX13, SP4, SPATA18, SPATA6, SPATA6L, SPATA9, SPEF2, SPIN1, SPINK13, SPOPL, SPRED1, SPRED2, SPSB1, SPTLC3, SRD5A3, SRGAP1, SSX2IP, ST8SIA4, STK17B, STK24, STK38, STK39, STON2, STRADB, STX7, SUB1, SUGCT, SULF1, SULT1C4, SUPT3H, SUSD4, SVEP1, SVIL, SVIP, SYNE1, SYNE2, SYNPO2, SYT17, SYTL2, SYTL3, SYTL4, TAF4B, TAPT1, TARBP1, TASOR, TATDN1, TBC1D1, TBC1D12, TBC1D19, TBC1D32, TBC1D9, TBC1D9B, TBCD, TBCK, TBX15, TCEANC, TCP11L1, TCP11L2, TCTN2, TDRD10, TENM1, TENM4, TESPA1, TET2, TFDP2, TGFB2, THBS4, THNSL1, THSD4, TIPARP, TK2, TLCD4-RWDD3, TLR5, TM7SF3, TMEM116, TMEM123, TMEM131L, TMEM132C, TMEM144, TMEM204, TMEM44, TMEM50B, TMEM71, TMEM8B, TMEM98, TNIK, TNS3, TOP6BL, TPD52L1, TPM1, TPRN, TRAF5, TRIM22, TRIM23, TRIO, TRMT1L, TRMT5, TRPC1, TSC22D1, TSHZ1, TTC12, TTC21A, TTC39B, TTC7B, TTC8, TTLL3, TTLL7, TUB, TUFT1, TXNL4A, TXNRD3, UACA, UBALD2, UBN2, ULK1, ULK2, UNC13B, UNKL, URGCP, USP12, USP40, USP53, USP54, UST, UTRN, VAV3, VIPAS39, VIPR2, WARS2, WASF2, WASL, WDFY2, WDR19, WDR27, WDR31, WDR59, WDR90, WEE1, WHRN, WIPF1, WNT9A, XG, XPO1, XPO7, XYLB, YPEL1, YPEL2, ZBTB16, ZBTB20, ZBTB4, ZC3H12B, ZDHHC21, ZFAND5, ZFHX3, ZFP30, ZFP90, ZFYVE28, ZKSCAN5, ZMAT1, ZNF133, ZNF175, ZNF227, ZNF229, ZNF233, ZNF234, ZNF235, ZNF263, ZNF274, ZNF280D, ZNF283, ZNF287, ZNF337, ZNF345, ZNF347, ZNF362, ZNF365, ZNF382, ZNF385D, ZNF404, ZNF418, ZNF420, ZNF431, ZNF438, ZNF439, ZNF441, ZNF442, ZNF471, ZNF516, ZNF528, ZNF532, ZNF546, ZNF571, ZNF577, ZNF610, ZNF618, ZNF667, ZNF704, ZNF710, ZNF714, ZNF717, ZNF727, ZNF793, ZNF827, ZNF83, ZNF844, ZNF98, ZRANB1

Column: NIHMS1835045-supplement-Supp_table_20_10.xlsx-control_LMNA-Gene
Genes (903): A4GALT, AARS1, ABCB9, ACAT2, ACE2, ACKR3, ACTA2, ACTB, ACTG1, ACVRL1, ADA, ADAMTS14, ADAMTS4, ADGRE5, ADH1B, ADISSP, ADM, ADORA2B, ADRM1, AGBL1, AGBL5, AIMP2, AIP, AKAP19, AKR1A1, AKR1C1, AKR1C2, AKR1C3, ALG1L2, ALG3, ALKBH2, AMPD2, AMZ1, ANGPT2, ANGPTL1, AP1B1, AP3M1, AP5Z1, APLNR, APOD, AQP11, ARF4, ARHGEF3, ARID3A, ARID5A, ARL16, ARL6IP4, ARPC1B, ARPC5, ARPC5L, ASMTL, ATAD3B, ATF7IP2, ATG101, ATP1B3, ATP2C2, ATP5F1D, ATP5F1E, ATP5MC1, ATP5ME, ATP5MJ, ATP5MK, ATP6V1D, ATP6V1F, ATP6V1G1, AURKAIP1, B2M, BAG2, BAHCC1, BAIAP2L1, BAX, BCAS2, BCL3, BHLHE40, BICDL1, BIN3, BIRC3, BLVRB, BMPER, BRIX1, BRMS1, BZW2, C12orf60, C14orf119, C1QBP, C1R, C1orf174, C3, C6, C7, C8orf33, CA1, CA2, CA3, CACNB2, CALHM2, CARHSP1, CATSPERB, CAVIN1, CAVIN3, CBX3, CCAR2, CCBE1, CCDC12, CCDC200, CCDC47, CCDC97, CCL11, CCL2, CCN1, CCNG1, CCT5, CD14, CD248, CD63, CDC37, CDC42EP1, CDC42EP2, CDC7, CDH18, CDK2, CDKN3, CENPF, CENPT, CFAP161, CFAP77, CFD, CFL1, CHAF1B, CHCHD2, CHRDL2, CHRNB1, CIAO2B, CLDN14, CLDN18, CLEC12A, CLIC1, CLIP2, CLNK, CLTB, CMTM7, CNTD1, CNTN3, COA3, COASY, COCH, COL15A1, COL27A1, COL6A2, COMMD2, COPS6, COPS8, COQ10B, COX5A, CS, CSF1, CSKMT, CTHRC1, CTR9, CTSA, CTSC, CTSL, CUEDC1, CUEDC2, CXCL1, CXCL10, CXCL12, CYB561, CYBA, CYC1, CYFIP2, CYGB, CYP4Z1, CYSLTR2, DAD1, DAGLB, DAPK3, DARS2, DAW1, DBI, DCBLD1, DDIT3, DDOST, DDX18, DDX20, DDX21, DDX39A, DEGS1, DERL2, DHPS, DHRS7, DHX33, DIAPH3, DLK1, DNAJC2, DNPEP, DOCK2, DOCK8, DPP7, DRAP1, DRC2, DRC9, DUS3L, E2F4, ECE1, EDC3, EDNRB, EEF1B2, EEF2, EHD1, EIF1, EIF3G, ELANE, ELP5, EMC6, EMC7, EMILIN1, EMP3, ENO1, ENTPD7, EPB41, EPHX1, ERCC6L, ERGIC3, ERH, ESF1, ESR2, ESRRA, ESRRB, ETHE1, EVA1A, EYS, F2RL1, F3, FABP4, FADS1, FADS2, FADS3, FAIM2, FAM120AOS, FAM177A1, FAM227B, FASTKD2, FASTKD4, FAU, FBLIM1, FBLN2, FBXL8, FGF10, FHIP1A, FHL3, FILIP1, FILIP1L, FKBP14, FLAD1, FLNB, FLOT1, FMN2, FMNL1, FOSL1, FOXC1, FPGS, FRMD6, FSD2, FSHR, FSIP1, FTH1, FUCA2, FUOM, FXYD5, FYRD1, G0S2, G6PD, GADD45B, GALNTL6, GAPDH, GEM, GFPT2, GFRA1, GFUS, GLA, GLIPR1, GLIPR2, GLIS2, GMPPB, GPATCH4, GPC5, GPM6A, GPR75-ASB3, GPRC5A, GPSM2, GPX8, GRIK1, GRIK2, GRIN2A, GRK5, GRM5, GSTK1, GTF2A2, GTF3C6, GUCY1A1, GXYLT2, H1-0, H2AJ, H3-3B, HAUS8, HDAC1, HES1, HFM1, HGF, HIC1, HILPDA, HINT1, HIVEP3, HLA-A, HLA-C, HMBS, HMGA2, HMGCS1, HOOK2, HSBP1, HSD11B1, ICAM1, ID2, IDH2, IDI1, IER2, IER3, IER5L, IFI35, IFITM2, IFITM3, IFRD2, IFT25, IGFBP4, IGFBP6, IKBIP, IKBKE, IL15RA, IL18, IL18R1, IL32, ILF2, IMP4, IMPA2, IMPDH2, INSIG1, INSRR, IRAK2, IRF1, ISCA2, ISG20, ISG20L2, ITGA5, JUNB, KANK3, KAT5, KAZN, KCNE4, KCNH3, KCNQ1, KCNV2, KDELR3, KIAA1671, KIFC3, KLF10, KNG1, KPNA2, KRT10, LAMA4, LAMC2, LAMC3, LAMTOR5, LAPTM4A, LARP6, LDHA, LDHAL6A, LDLR, LGALS1, LGALS2, LHFPL4, LIF, LIPA, LIPG, LIPI, LMNA, LOXL2, LOXL3, LPAR6, LRCH4, LRP4, LRR1, LRRC23, LRRC59, LRRC75A, LSM1, LSM4, LSM5, LSM8, LSP1, LY6E, LYG1, LYG2, LYSMD2, LYSMD3, M6PR, MAOA, MAP3K19, MAP3K8, MAP7D1, MAPKAPK3, MARCHF1, MARCKSL1, MCFD2, MCRS1, MCTP2, MED4, MED8, MED9, MELK, MFAP2, MGP, MGST1, MICALL1, MIDN, MIEN1, MILR1, MITD1, MKRN3, MLF2, MOB3A, MORF4L2, MPDU1, MPG, MPP7, MRGPRF, MROH2B, MRPS15, MRPS18B, MRPS21, MRPS34, MSC, MSMO1, MT-CO1, MT-CYB, MT-ND1, MT-ND2, MT-ND6, MTCH1, MTHFR, MUS81, MVP, MYC, MYDGF, MYH13, MYH4, MYH6, MYH8, MYL6, MYL9, MYO10, NACA, NAMPT, NARS1, NAT9, NCKAP5L, NDUFA1, NDUFAB1, NDUFAF4, NDUFB9, NDUFS8, NECTIN2, NEU1, NEURL1, NFE2L3, NGFR, NID2, NMNAT2, NMT1, NOC2L, NOCT, NOL7, NOTCH3, NOVA1, NPC2, NPM1, NPPC, NQO1, NRBF2, NRG4, NT5C, NUPR1, OLFM2, OLFML3, OPA3, ORMDL2, OSMR, OST4, OSTC, OSTM1, OTUB1, P3H1, PAICS, PAK1IP1, PALS1, PAM16, PAMR1, PAX8, PCBP3, PCOLCE, PDGFRB, PDIA5, PDZK1, PEBP4, PECAM1, PEX10, PEX16, PEX5L, PFAS, PFDN2, PFN1, PGAM1, PGCKA1, PGD, PGF, PGRMC1, PHF1, PHGDH, PHKG1, PI15, PIF1, PIGH, PIGW, PIM1, PKM, PLA2G2A, PLAC9, PLAT, PLAU, PLAUR, PLEKHA4, PLEKHB2, PLEKHG6, PLEKHJ1, PLIN3, PLK3, PLOD3, PLXND1, PML, PMPCA, PNKP, PNRC1, POLA2, POLD2, POLR1C, POLR2B, POLR2E, POLR2G, POLR2J, POLR2K, POR, POU2F3, PPA1, PPARGC1B, PPIA, PPIB, PPIL1, PPL, PPM1G, PPP1R18, PPP1R3C, PPP4C, PPT1, PRB2, PRDX1, PRELID1, PRXL2C, PSMA5, PSMA7, PSMB6, PSMB8, PSMC4, PSMD2, PTGES2, PTGIR, PTGS1, PTMA, PTMS, PTPA, PTRH1, PTS, PYCR1, QTRT1, RAB13, RAB26, RAB32, RAB5IF, RABAC1, RABEPK, RACK1, RAD23A, RAN, RAPGEFL1, RAPH1, RARA, RARRES1, RARRES2, RARS1, RASGRP1, RASSF1, RASSF9, RBP5, RCC1, RCN1, RCN3, RELB, RERG, RET, RFX8, RHBDD2, RHBDD3, RHOT2, RIGI, RIPOR3, RMC1, RNF122, RNF5, RP1, RPL10, RPL10A, RPL11, RPL12, RPL13A, RPL14, RPL15, RPL19, RPL21, RPL22L1, RPL23A, RPL24, RPL27A, RPL29, RPL3, RPL31, RPL34, RPL35, RPL35A, RPL36AL, RPL41, RPL6, RPL7, RPLP0, RPLP1, RPLP2, RPS11, RPS13, RPS14, RPS16, RPS17, RPS18, RPS19, RPS2, RPS20, RPS23, RPS25, RPS26, RPS27, RPS27A, RPS28, RPS29, RPS4X, RPS6, RPS6KL1, RPS7, RPS8, RPSA, RTN2, RTRAF, RUVBL1, RUVBL2, S100A10, S100A11, S100A16, S100A4, S100A6, SAMSN1, SAT2, SCNM1, SCUBE3, SCYL1, SDF2, SEC11A, SEC24C, SEC61B, SELENBP1, SELENOI, SELENOK, SELENOM, SELENOS, SEMA3A, SEPHS2, SEPTIN9, SERF2, SERHL2, SERP1, SERPINE1, SERPINE3, SERPINF1, SERTAD1, SERTAD3, SFXN2, SGK1, SH3BGRL3, SH3GL2, SH3KBP1, SH3PXD2A, SHARPIN, SHFL, SHISA5, SHKBP1, SHMT1, SLC12A1, SLC14A2, SLC17A9, SLC19A3, SLC1A2, SLC25A6, SLC26A5, SLC27A5, SLC2A3, SLC2A6, SLC35A2, SLC35F1, SLC35F2, SLC39A13, SLC39A7, SLC3A2, SLC47A1, SLC51A, SLC52A2, SLC5A10, SLC5A11, SLC5A9, SLC6A9, SLFNL1, SMC1B, SMG6, SMNDC1, SNAP47, SNRPA, SNRPD1, SNRPD2, SNRPE, SNRPG, SNTG1, SNU13, SOCS3, SOX4, SPAG7, SPCS1, SPDYE1, SPDYE16, SPDYE2, SPDYE5, SPHK1, SPOCK3, SPRTN, SQLE, SQSTM1, SRA1, SREBF2, SRM, SSNA1, SSR1, SSR2, SSR4, SSU72, ST3GAL5, ST6GAL2, STARD4, STK10, STK40, STPG4, STRAP, STUM, STX10, SUMF2, SUMO1, SUOX, SYN3, SYT7, TAF12, TAF13, TBC1D8B, TBCB, TBL2, TBX20, TBXAS1, TCEAL9, TCF7, TCIRG1, TEAD4, TEX14, TFAP2E, TGFB1, TGFB1I1, THBS2, THG1L, THOC6, TIGAR, TIMM17A, TIMM17B, TIMM29, TIMM44, TIMM50, TIMP1, TIMP3, TLL1, TLNRD1, TM4SF1, TMA7, TMED1, TMED3, TMED9, TMEM106A, TMEM129, TMEM138, TMEM147, TMEM160, TMEM167A, TMEM208, TMEM214, TMEM217, TMEM220, TMEM258, TMEM267, TMSB10, TMSB4X, TMTC4, TNFAIP2, TNFAIP6, TNFRSF12A, TNFRSF1A, TNIP2, TOMM40, TOP2A, TPBG, TPI1, TPM2, TPM4, TRABD, TRAPPC1, TRIB1, TRIM47, TRIP10, TRIR, TRMT112, TSPAN11, TSPO, TTF1, TUBA1B, TUBA1C, TUBB, TUBB4B, TUFM, TXNDC17, TYMP, TYMS, TYR, UBL5, UBXN1, UFC1, UGDH, UHRF1, UPF3B, UPP1, UQCC4, UQCRB, UQCRFS1, URM1, USP39, VASN, VASP, VCP, VEGFD, VMP1, WDR76, XBP1, XPO5, YARS1, YIPF5, YRDC, ZFP36, ZIM2, ZNF213, ZNF385A, ZNF385B, ZNF552, ZNF565, ZNF668, ZNF669, ZNF850, ZNF93

Column: NIHMS1835045-supplement-Supp_table_20_10.xlsx-control_PKP2-Gene
Genes (707): ABCB8, ABCB9, ABCC4, ABCF1, ABHD12B, ACAP3, ACLY, ACSL4, ACTN1, ADA, ADAM12, ADAMTS10, ADAMTS2, ADAMTS4, ADAMTS6, ADAMTSL2, ADGRE5, AFAP1, AGBL5, AK4, AKR1A1, ALDH18A1, ALDH1A3, ALG3, AMPD2, ANGPTL2, ANGPTL4, AP5Z1, ARF4, ARFIP2, ARHGAP28, ARHGEF2, ARHGEF3, ARHGEF40, ARID5A, ARMCX3, ARPC5, ARPC5L, ASS1, ATAD3A, ATAD3B, ATP1B1, ATP1B3, ATP6V1G1, AVIL, AZIN2, BACH1, BAG2, BAHCC1, BARD1, BBLN, BBOX1, BCAR1, BCL2L14, BCL3, BCL9L, BEND6, BET1L, BGN, BHLHE40, BHLHE41, BIN3, BMP1, BMP8A, BRD9, BTBD19, BUD23, BZW2, C12orf60, C1QBP, C3, C8orf33, CA1, CA2, CALU, CAMK2G, CAP1, CAPN1, CAPRIN1, CARD19, CAVIN1, CBX3, CCDC200, CCDC34, CCDC80, CCDC9, CCDC97, CCL11, CCL2, CCN4, CCNG1, CCT6A, CD101, CD248, CDC37, CDC42EP1, CDC7, CDK18, CDKN3, CENPF, CENPO, CERCAM, CFL1, CGAS, CHD4, CHFR, CHRDL2, CHSY1, CIAO1, CILP, CKAP4, CLDN14, CLIP2, CMTM7, CNDP2, CNN2, COA7, COL12A1, COL15A1, COL1A1, COL1A2, COL27A1, COL5A1, COL6A1, COL6A2, COPB2, COPS6, CPNE5, CSF1, CSRP1, CTHRC1, CTSC, CWC25, CXADR, CXCL1, CXXC5, CYB561, CYFIP2, DAB2IP, DACT1, DAP, DAP3, DAPK3, DCBLD1, DDOST, DDX18, DDX21, DDX39A, DDX46, DDX49, DEGS1, DGKI, DHX33, DIAPH3, DNHD1, DOK1, DPT, DRC2, DRC9, DRG1, DSP, DUOX1, ECT2, EDNRB, EEF1B2, EFEMP1, EHD1, EIF2B4, EIF2S2, EIF3J, EIF5B, ELANE, ELK3, ELL, ELN, EMC10, EMILIN1, EMP3, ENAH, ENG, ENO1, EPHB2, ESRRA, ESRRB, ETHE1, ETS1, EVA1A, F2RL1, FADS2, FAM50A, FBLIM1, FBLN1, FBXL18, FBXL8, FBXO16, FGF10, FGF7, FHL3, FHOD1, FILIP1L, FKBP10, FKBP14, FLNA, FLNB, FLOT1, FN1, FOSL1, FOXC1, FOXS1, FPGS, FRMD6, FTSJ1, FUOM, G0S2, G6PD, GADD45B, GEM, GFPT1, GFPT2, GFUS, GLI2, GLIPR1, GLIPR2, GLIS2, GMPPB, GNAO1, GNL3, GORAB, GPANK1, GPATCH4, GPC6, GPR68, GPRASP3, GPRC5A, GPX8, GRIK1, GRM5, GSE1, GSTK1, GTPBP4, GUCY1A1, GXYLT2, H4C3, HAX1, HCFC1, HEATR1, HEATR3, HES1, HGF, HIC1, HILPDA, HIVEP3, HK1, HMBS, HMGA2, HMGXB3, HNRNPAB, HOOK2, HRH1, HSP90AB1, HSP90B1, HSPD1, ID2, IDH2, IDH3A, IER3, IER5L, IFRD2, IFT43, IGFBP4, IKBIP, IKBKE, IL1R1, IL36R, IL4R, INSL6, INSRR, IPO7, ISG20, ISG20L2, ITGA11, JAK3, KANK2, KCND3, KCNE4, KCNH3, KCNMB3, KCNQ1, KCNV2, KDELR3, KIFC3, KIN, KIRREL1, KLF10, KLHL18, KPNA2, LAMA4, LAMC3, LARP1B, LDHA, LDLR, LEAP2, LGALS2, LIF, LIMK1, LIMS1, LIPA, LIPG, LMAN1, LMNA, LOXL1, LOXL2, LOXL3, LRP1, LRP4, LRRC41, LSAMP, LSP1, LYSMD3, MAP7D1, MARCHF1, MARCKSL1, MATR3, ME1, MED8, MEIOC, MELK, MFAP2, MICALL1, MICALL2, MIDN, MILR1, MLX, MMP23B, MOB3A, MORF4L2, MPDU1, MPG, MPP3, MRC2, MRGPRF, MRPS10, MRPS15, MSC, MSH6, MSTO1, MT-ATP6, MT-CO2, MT-ND1, MT-ND6, MTFR1, MTHFD1L, MTHFR, MYDGF, MYH1, MYH13, MYH3, MYH4, MYH6, MYH8, MYH9, MYL6, MYL9, NAA40, NACC2, NAMPT, NARS1, NAT9, NAV1, NAV2, NCS1, NEK6, NEURL1, NFATC1, NFKB2, NGFR, NIBAN2, NID2, NKAPL, NMT1, NOC2L, NOCT, NOLC1, NOP16, NOTCH1, NOTCH3, NPAS2, NPPC, NPTX2, NQO1, NRBF2, NRP1, NSA2, NTRK1, NUTF2, OLFM2, OPA3, OPN1SW, ORAI2, ORMDL2, OSMR, OSTC, OTUB1, P3H1, P3H4, P4HB, PABPC1, PAK1IP1, PAM16, PCOLCE, PDCD11, PDGFRB, PDIA5, PDLIM7, PECAM1, PGAP6, PGCKA1, PGM1, PGM3, PGP, PHGDH, PHLDB3, PI15, PIEZO1, PIF1, PIM1, PKM, PKN3, PKNOX2, PLA2G2A, PLAC9, PLAU, PLAUR, PLEKHA4, PLEKHG3, PLEKHG6, PLEKHM2, PLIN3, PLK3, PLOD2, PLP2, PLXND1, PMEPA1, PML, PNKP, PNN, PNPLA6, POLR1C, POP1, PPA1, PPARGC1B, PPIB, PPL, PPM1G, PPP1R13L, PPP1R18, PPP1R3B, PPP1R3C, PRB1, PRB2, PRDM16, PRICKLE1, PRKAG1, PRPF38B, PRR5L, PSMC3, PSMC4, PSMD7, PTBP1, PTGIR, PTGIS, PTGS1, PTMA, PTP4A2, PTPA, PTRH2, PTX3, PUM3, PWWP2A, PYCR1, RAB13, RAB26, RAD23A, RAI14, RAN, RARA, RARRES1, RASA3, RASGRP1, RASSF1, RASSF8, RASSF9, RAVER1, RCC1, RCN3, REC114, RELB, RERG, REXO4, RGS3, RHBDD3, RHD, RHOT2, RLIM, RMND5B, RNF121, RNF122, RNF152, RNF34, RPL13A, RPL21, RPL22L1, RPL23A, RPL36AL, RPL4, RPL6, RPL7, RPLP0, RPLP2, RPS18, RPS2, RPS25, RPS26, RPS6, RPS6KA4, RPS6KL1, RPS8, RRBP1, RTRAF, RUNX1, RUVBL1, S100A16, SACS, SAMD1, SAMD11, SEC11A, SEC24D, SEC61A1, SEC61B, SEL1L3, SEPTIN6, SEPTIN9, SERPINE2, SERPINE3, SERPINH1, SERTAD4, SH2B3, SH3BGRL3, SH3GL1, SH3PXD2A, SHISA5, SHQ1, SLC16A2, SLC17A9, SLC18A2, SLC19A3, SLC29A1, SLC2A6, SLC38A12, SLC39A14, SLC39A7, SLC3A2, SLC44A3, SLC51A, SLC52A2, SLC60A1, SLC7A1, SLC7A6, SMC1B, SMG6, SNRPG, SNX17, SOCS3, SORCS2, SOX4, SPACA6, SPAG7, SPARC, SPCS2, SPDYE5, SPHK1, SPRTN, SQLE, SRFBP1, SRM, SRSF10, SSBP4, SSR1, SSR2, ST3GAL2, ST6GAL2, ST6GALNAC4, STAT3, STEAP1, STEAP4, STK10, STK40, STPG4, STT3A, STX4, SURF4, SURF6, SYMPK, SYNJ2, SYNPO, SYT2, SYT7, TAGLN, TANGO2, TBX18, TBX20, TCAF2, TCEAL9, TCF25, TCOF1, TEAD4, TEX30, TFRC, TGFB1, TGFB1I1, TGFB3, TGFBI, TGM2, THBS2, TIGAR, TIGD1, TIMM17A, TKT, TLL1, TMED2, TMED3, TMED9, TMEM120B, TMEM165, TMEM167A, TMEM208, TMEM214, TMEM217, TMEM51, TMEM87B, TNC, TNFAIP6, TNFRSF12A, TNFRSF19, TOMM40, TOP2A, TP53RK, TPM2, TPM4, TRABD, TRIB1, TRIB2, TRIM29, TRIM47, TRIP10, TRMT6, TSFM, TSHZ3, TUBA1B, TUBA1C, TUBB, TUBB6, TUBG1, TUFM, TXLNA, TXNDC15, TYMP, TYR, UBTD1, UBXN1, UHRF1, UNC5B, UPF2, UPP1, UQCC2, UQCC4, UQCRFS1, URB2, USB1, UTP4, VASN, VASP, VCP, VDR, VEPH1, VMP1, VPS9D1, WARS1, WDR1, WDR46, WWTR1, XBP1, XPO5, YARS1, YKT6, YRDC, YWHAG, ZBTB24, ZC3H12A, ZCCHC24, ZNF324B, ZNF526, ZNF668, ZNF761, ZNF93, ZSWIM4, ZYX

Column: NIHMS1835045-supplement-Supp_table_20_10.xlsx-control_PVneg-Gene
Genes (695): A4GALT, AAMP, ABRAXAS2, ACAA1, ACP2, ACTB, ACTG1, ACVRL1, ADA, ADAMTS4, ADCY10, ADGRE5, ADH1B, ADM, AEN, AGBL1, AGBL5, AKR1A1, ALG3, ALKBH2, AMPD2, ANAPC15, ANGPT2, ANGPTL1, ANGPTL4, ANKRD2, AP3M1, AP5Z1, APEX1, ARF4, ARFIP2, ARHGDIA, ARL16, ARL4D, ARL6IP4, ARPC1B, ARPC5, ARPC5L, ASPHD1, ATF4, ATP1B3, ATP5MC1, ATP5MC3, ATP5ME, ATP6V1F, ATP6V1G1, B3GNT2, BAHCC1, BAX, BHLHE40, BICDL1, BIN3, BLOC1S4, BLVRB, BMP8A, BRIX1, BRMS1, BRPF1, BTBD18, BTF3, BZW1, BZW2, C14orf119, C14orf180, C19orf25, C1QBP, C3, C8orf33, CA1, CALHM2, CALU, CATSPERB, CBX3, CCDC12, CCDC47, CCDC97, CCL11, CCL2, CCNG1, CCT2, CCT6A, CCT8, CD151, CD248, CD63, CDC37, CDC42EP1, CDC42EP2, CENPO, CENPT, CFD, CFL1, CGGBP1, CHCHD2, CIAO1, CIAO2B, CKAP4, CLDN14, CLIC1, CNTN3, COCH, COL6A2, COMMD2, COPS6, COPS8, COQ10B, COX5B, COX7A2, CRLF1, CSF1, CTHRC1, CTNNA3, CTSC, CTSL, CXCL1, CYC1, CYFIP2, CYGB, CYP4X1, CYP4Z1, DAPK3, DARS2, DAW1, DAXX, DCBLD1, DDIT3, DDOST, DDX18, DDX21, DDX39A, DEGS1, DHRS7, DHX33, DIAPH3, DNAJB9, DNHD1, DNPEP, DOHH, DOK1, DPH3, DPP7, DRAP1, DRC2, DRC9, DUS3L, ECT2, EDNRB, EEF1B2, EEF2, EID1, EIF1, EIF1B, EIF2B4, EIF2S2, EIF3D, EIF3G, EIF3M, EIF4A3, EIF5A, EIF5B, ELANE, EMC6, EMC7, EMILIN1, EMP3, ENDOV, ENO1, ENTPD7, ENY2, ESRRA, ESRRB, EYA1, EYS, F3, FADS1, FAM162B, FAM50A, FASN, FASTKD2, FAU, FBLIM1, FBXO16, FGF10, FGF12, FHIP1A, FHL3, FILIP1L, FKBP14, FLNA, FLT3, FOSL1, FOXC1, FRMD5, FSD2, FUCA2, FUOM, FYRD1, G0S2, G6PD, GADD45GIP1, GAPDH, GET3, GFUS, GLIPR1, GMPPB, GNL3, GNPNAT1, GPANK1, GPATCH4, GPR108, GPR75-ASB3, GPR82, GPS2, GRHPR, GRIK1, GSTK1, GTF2A2, H3-3B, HACD1, HACL2, HAS2, HAX1, HDAC1, HELLS, HES1, HIC1, HIF1A, HMBS, HMGA2, HMGCS1, HNRNPA1, HSD11B1, HSPA9, HSPB3, IDH2, IDI1, IER5L, IFRD2, IKBIP, ILF2, IMP4, INSRR, INSYN2B, ISG20, ITGA5, JMJD6, KANK3, KAT5, KAZN, KCNE4, KCNQ1, KCNV2, KLF10, KRT10, LAPTM4B, LDB3, LDHA, LETM1, LGALS2, LIF, LIPG, LOXL2, LOXL3, LRRC41, LRRC59, LRRC75A, LRRC9, LRRTM3, LSAMP, LSM1, LSM2, LSM5, LSM8, LTBR, LYSMD3, M6PR, MAP7D1, MARCKSL1, MAT2A, MCFD2, MCRS1, MDH2, MED8, MED9, MEIOC, MELK, MGST1, MLF2, MLST8, MLX, MOB3A, MORF4L2, MPDU1, MPG, MPP3, MPP7, MRAP, MRGPRF, MROH2B, MRPL50, MRPS11, MRPS12, MRPS21, MRPS26, MRPS34, MRTO4, MSC, MT-ND6, MT2A, MTCH1, MUS81, MYBPC3, MYDGF, MYH13, MYH3, MYH4, MYH6, MYL6, MYL9, MYO10, MYO1H, NAA20, NAPA, NARS1, NAT9, NDUFAF4, NDUFB9, NDUFS2, NDUFV1, NEBL, NECAB3, NEURL1, NFKB2, NHP2, NIFK, NIM1K, NIP7, NIT2, NME9, NOC2L, NOLC1, NOP10, NOP16, NOTCH1, NPPC, NPTX2, NQO1, NT5C, NUDCD2, NXT1, ODF2, ORMDL1, ORMDL2, OSTC, OSTM1, P3H1, P4HA3, P4HB, PABPC1, PAICS, PAK1IP1, PAWR, PAX8, PBDC1, PCBP3, PCNA, PCOLCE, PDGFRB, PDP2, PECAM1, PEX16, PFDN2, PFN1, PGAM1, PGCKA1, PGF, PHGDH, PIF1, PKM, PLA2G2A, PLAC9, PLAU, PLAUR, PLOD3, PLP2, PMPCA, PNKP, PNN, PNRC1, PNRC2, POLDIP2, POLR1C, POLR2C, POLR2K, POLR2L, POMP, POR, POU2F3, PPA1, PPARGC1B, PPFIA3, PPIA, PPIB, PPL, PPM1E, PPP1R11, PPP1R14C, PPP1R18, PRB1, PRB2, PRDX1, PRELID1, PSMA5, PSMA7, PSMD2, PSMD7, PSME2, PTGES2, PTGIR, PTGS1, PTMA, PTMS, PTP4A2, PTRH2, PTX3, PWP1, PYCR1, PYURF, QTRT1, RAB11A, RAB13, RABAC1, RABGGTB, RABIF, RACK1, RAD23A, RAN, RANBP1, RARS1, RASSF9, RBM20, RBM42, RBM4B, RBM8A, RBP5, RCC1, RCN1, RCN3, REDIC1, RFX8, RHOC, RHOT2, RNF212B, RNF6, RP1, RPF2, RPL10, RPL10A, RPL11, RPL12, RPL13, RPL13A, RPL14, RPL15, RPL22L1, RPL23A, RPL24, RPL27A, RPL29, RPL3, RPL35, RPL36AL, RPL4, RPL5, RPL6, RPL7, RPL7A, RPL8, RPLP0, RPLP1, RPLP2, RPP25, RPS11, RPS12, RPS13, RPS14, RPS15A, RPS16, RPS18, RPS19, RPS2, RPS21, RPS23, RPS25, RPS26, RPS28, RPS3, RPS4X, RPS5, RPS6KL1, RPS7, RPS8, RPS9, RPSA, RSL1D1, RTRAF, RUVBL1, RUVBL2, RWDD1, RYR2, S100A11, S100A16, S100A6, SAT2, SCNM1, SCOC, SDAD1, SDF2, SEC61B, SELENBP1, SELENOK, SELENOM, SELENOS, SEPHS2, SEPTIN9, SERF2, SERHL2, SERP1, SERPINE3, SERPINH1, SERTAD1, SERTAD3, SET, SH3BGRL3, SHARPIN, SHISA3, SHISA5, SINHCAF, SIRT7, SLC17A9, SLC18A2, SLC19A3, SLC1A5, SLC25A3, SLC25A6, SLC26A5, SLC31A1, SLC35F2, SLC38A1, SLC39A1, SLC39A7, SLC4A2, SLC51A, SLC52A2, SLC5A10, SLC5A11, SLC5A9, SLC75A1, SLC7A1, SLC7A6OS, SLFNL1, SMC1B, SMIM15, SMYD1, SNF8, SNRPA, SNRPB, SNRPD1, SNRPE, SNRPG, SNU13, SORBS2, SPAG7, SPCS1, SPDYE2, SPDYE5, SPHK1, SPMIP2, SPOCK3, SQLE, SQSTM1, SRA1, SRFBP1, SRM, SRSF2, SSB, SSNA1, SSR2, SSR4, ST6GAL2, STK10, STRAP, STT3A, STUM, SUMO1, SURF4, SYF2, SYN2, SYN3, SYT2, TACO1, TAF13, TAF1D, TBX20, TCEAL9, TCF21, TCF7, TDG, TEAD4, TEX30, TGFB1, TGFB1I1, TIGAR, TIMM17A, TIMM44, TIMM8B, TIMP1, TIMP3, TLE2, TLL1, TM4SF1, TMA7, TMED2, TMED9, TMEM101, TMEM120A, TMEM147, TMEM208, TMEM217, TMEM243, TMEM258, TNFAIP6, TNFRSF12A, TNNT2, TOMM22, TOMM40, TOP2A, TP53I11, TP53RK, TP53TG5, TPBG, TPI1, TPM2, TPM4, TRABD, TRDN, TRIM47, TRIM62, TRIR, TRMT1, TRMT10C, TRMT112, TRNT1, TRPM3, TSR2, TTI2, TTN, TUBA1B, TUBB, TUBB4B, TUBB6, TUFM, TXNDC9, TYMS, TYR, UBE2J1, UBXN1, UFC1, UGDH, UHRF1, UNC5D, UPP1, UQCC4, UQCRFS1, URB2, UROD, UTP3, VASN, VASP, VCP, VEPH1, WDR3, XBP1, XPO5, YIPF2, YKT6, YRDC, ZC3H12A, ZNF367, ZNF565, ZNF593, ZNF668, ZNF672, ZNF830, ZNF93

Column: NIHMS1835045-supplement-Supp_table_20_10.xlsx-control_RBM20-Gene
Genes (469): A4GALT, AARS1, ABCB9, ACE2, ACSL4, ACTB, ACTG1, ACTN1, ACVRL1, ADA, ADAMTS14, ADAMTS15, ADAMTS4, ADH1B, ADM, ADRM1, AKR1A1, ALDH1A3, ALG3, ALKBH2, ANGPTL4, AP1B1, AP2A1, APLNR, ARF4, ARHGEF2, ARPC5, ATP1B3, AURKAIP1, BAZ1A, BBLN, BCL2L1, BHLHE40, BIN3, BMP8A, BMPER, BNC2, BRIX1, BZW2, C11orf24, C3, C5orf63, C7, CA1, CA2, CALU, CAMK2G, CAP1, CAPZB, CATSPERB, CAVIN1, CCBE1, CCDC12, CCDC200, CCDC97, CCL11, CCL2, CCN4, CCT5, CDC42EP1, CDC42EP2, CDK18, CENPF, CEP85, CFL1, CHRDL2, CLEC12A, CLIC1, COL15A1, COL5A3, COL6A1, COL6A2, COMMD6, COQ10B, COX5A, COX7C, CS, CSF1, CSF1R, CSKMT, CSRP1, CTSC, CUEDC1, CXCL1, CXCL10, CYC1, CYCS, CYFIP2, DAP3, DAPK3, DDIT3, DDX18, DDX39A, DGKD, DHX33, DIAPH3, DNMT1, DPH3, DRG1, DUSP10, EARS2, EDC3, EEF1D, EGR3, EHD1, EIF1AX, EIF2B4, EIF4E, ELANE, EMC8, EMILIN1, EMP3, ENO1, EPHA6, ESRRA, ETHE1, EVA1A, F3, FADS2, FANCA, FBLIM1, FGF10, FGF12, FGF7, FICD, FLNA, FLNB, FOSL1, FRMD6, G0S2, G6PD, GALNT2, GFRA1, GFUS, GLIPR1, GLIPR2, GP6, GPC5, GPR156, GPR157, GSE1, GSS, GTF2IRD1, GUCY1A1, H1-0, HAS2, HEPHL1, HES1, HIC1, HIVEP3, HLA-C, HMGA2, HMGCR, HOMER1, HRH1, HSPA9, HTATIP2, ID2, IER5L, IFRD2, IFT43, IGDCC4, IGFBP4, IKBIP, IKBKE, IL4R, INSIG1, INSRR, INSYN2B, IPO7, ISG20, ITGA5, KANK2, KANK3, KAZN, KCNE4, KCNQ1, KCTD10, KHDRBS3, KIF4A, KLF10, KPNA2, LAMA4, LAPTM4B, LDLR, LETM1, LGALS2, LIF, LINGO2, LIPG, LIPI, LOXL2, LRP4, LRRIQ1, LSAMP, LSM4, M6PR, MAP7D1, MARCKSL1, MARK2, MAT2A, MATCAP1, MCFD2, MCTP2, MGST1, MIDN, MLST8, MOB3A, MORF4L2, MPDU1, MRGPRF, MROH2B, MRPL47, MRPS21, MSC, MT-ATP6, MT-CO2, MT-CYB, MT-ND1, MT-ND4, MT-ND6, MYDGF, MYH13, MYH4, MYH6, MYL6, MYL9, NABP1, NAV1, NCS1, NEBL, NEURL1, NGDN, NIFK, NMNAT2, NOC2L, NOLC1, NOP16, NOTCH1, NOTCH3, NOVA1, NPPC, NXT1, ODF2, OLFM2, OPA3, OSMR, OSTC, OXA1L, P3H1, P4HB, PAK1, PAK1IP1, PAM16, PCBP3, PCDH7, PCMT1, PDGFRB, PDIA5, PEBP4, PECAM1, PFDN2, PFN1, PGF, PHGDH, PI15, PIK3C2B, PKM, PKNOX2, PLAC9, PLAT, PLAU, PLEKHB2, PLEKHG6, PLEKHO1, PLXND1, PNO1, PNPT1, POC1A, POLR1C, POLR2K, POR, PPA1, PPARG, PPARGC1B, PPL, PPM1G, PPP1R18, PPP1R3C, PRB2, PRICKLE1, PTGIR, PTMA, PTPA, PTPRE, PTX3, RAB26, RAN, RARA, RARRES1, RASL12, RASSF1, RASSF9, RET, RFWD3, RFX8, RHBDD3, RHOJ, RIGI, RIPOR3, RNF152, RNF24, RNF4, RNF7, RPF2, RPL10A, RPL11, RPL13A, RPL14, RPL22L1, RPL23A, RPL27A, RPL29, RPL34, RPL35, RPL37, RPL37A, RPL4, RPL6, RPL7, RPLP0, RPLP1, RPLP2, RPS15A, RPS16, RPS18, RPS23, RPS25, RPS26, RPS27, RPS27A, RPS28, RPS5, RPS6, RPS6KL1, RSL1D1, RTRAF, S100A10, S100A6, S1PR3, SACS, SAP130, SCYL1, SEC11A, SEC61B, SELENOK, SELENOS, SEPTIN9, SERPINE3, SERPINH1, SFT2D3, SH2B3, SH3KBP1, SH3PXD2A, SH3PXD2B, SH3RF2, SHC3, SHISA5, SINHCAF, SLC19A3, SLC25A6, SLC2A3, SLC2A6, SLC35F2, SLC39A14, SLC39A7, SLC3A2, SLC6A9, SLC7A1, SLC7A5, SLCO2B1, SLFNL1, SMC1A, SMC1B, SMC3, SMG6, SMIM15, SNAP47, SNF8, SNRPD1, SNRPG, SNX19, SOCS5, SPAG7, SPDYE1, SPDYE2, SPDYE5, SPHK1, SPOCK3, SPRTN, SQLE, SREBF2, SRM, SRPX, SSR2, ST3GAL2, ST6GAL2, STARD4, STK10, STK40, STUM, STX1A, SURF4, SWI5, SYN2, SYN3, SYT7, TAF13, TCEAL9, TCOF1, TDG, TFRC, TGFB1I1, THBS2, TIGAR, TIMP1, TIMP3, TLL1, TMED9, TMEM106A, TMEM217, TNC, TNFAIP6, TNFRSF12A, TOMM22, TOP2A, TP53I11, TPBG, TPM2, TPM4, TRIM29, TRIM47, TRIR, TSPAN11, TTYH2, TUBA1B, TUBA1C, TUBB, TUBB6, TXNDC9, TYMP, UBASH3B, UBTD1, UPP1, UQCRB, UQCRFS1, UTP11, VASN, VASP, VMP1, WARS1, WDR1, XIRP2, XPO5, YARS1, YRDC, ZMAT2, ZNF668, ZYX
